Source: Rummagene, which extracts columns of genes from supplementary tables. Genes are given as human symbols even where the study used another organism, and not in the table's order.

Genes (13): ATM, BID, CCND2, CDKN2C, E2F2, MCM3, MCM4, PCNA, POLD2, POLE2, RAD51, RPA3, SERPINE1
Column: toxins-13-00167.nxml--Gene
Caption: s, 60 °C for 30 s. Primers were designed using the software primer 6 (**Table 3**)  Primer sequences of RT-PCR target genesβ-actin21MCM319MCM417PCNA22POLE2POLD2RPA3RAD51BID18ATM20CDKN2C15E2F2CCND2SERPINE1

Paper: PMC7927021
